Paper: PMC10091773
Gene lists read by software from the paper's tables and supplementary files (Rummagene). Names were converted to human gene symbols, whatever the organism studied; row order is not kept.

Column: BJH-200-381-s001.docx-0-Unnamed_2; BJH-200-381-s008.docx-1-Unnamed_2
Caption: levels, always from the same laboratories, indicating the need for retraining (Table 1; Figure **S2**)  Table S2  Click here for additional data file
Genes (6): CD19, CD34, CD38, CD81, MME, PTPRC

Column: BJH-200-381-s010.docx-0-MoAb; BJH-200-381-s008.docx-0-MoAb
Caption: operation procedures (SOPs), 3 , 5 , 6 , 7 and analysis strategies (Figure **S1**)  Table S1  Click here for additional data file
Genes (10): CD19, CD34, CD38, CD81, CEACAM6, IL3RA, MME, NRP1, NT5E, PTPRC
